Paper: PMC12283417
Source: Rummagene, which extracts columns of genes from supplementary tables. Genes are given as human symbols even where the study used another organism, and not in the table's order.

Column: 41591_2025_3724_MOESM3_ESM.xlsx-Supplementary_table_13-Supplementary_Table_13_Abbreviations_of_multi-omics_molecules
Genes (60): ACSL1 ACTB ACTBL2 ACTN1 ACY1 ADA2 ADIPOQ APOB APOE APOM APP BLVRB BTD CA1 CA2 CACNA2D1 CAT CAVIN2 CFI DAG1 F11 FUCA1 FUCA2 GAPDH GPT HBA1 HBB HBD HYDIN ICAM1 ITGA2B JUP LIPC LTBP1 MYO1F NEGR1 NME1 OLFM2 PC PCSK7 PIDD1 PLXDC2 PRDX2 PRG4 RBP4 S100A12 SERPINB1 SERPINE1 SLC39A10 SPP1 SRGN THBS1 THBS4 TLN1 TMSB4X TPM4 VIL1 XPNPEP2 YWHAZ ZYX
